Gene lists read by software from the paper's tables and supplementary files (Rummagene). Names were converted to human gene symbols, whatever the organism studied; row order is not kept.

Genes (5): ACTB CCL2 CXCL10 CXCL9 IL1B
Column: main.nxml-Table_2-Gene_1; mmc2.pdf-3-Unnamed_1

Paper: PMC12865640
